Source: Rummagene, which extracts columns of genes from supplementary tables. Genes are given as human symbols even where the study used another organism, and not in the table's order.

Genes (49): ALDOA ARGLU1 ATP5F1A ATP5F1B CHMP4B CNPY3 DDB1 DECR1 DLST DNPH1 EFTUD2 EWSR1 F11R FUS GAPDH GLUD1 H1-3 H1-4 H1-5 HMGB2 HMGB3 HMGN1 HMGN2 HSPA5 HSPE1 ILF2 ILF3 LASP1 MANF MTDH MYDGF NCAM2 NDUFS6 NDUFV3 NME2 PECAM1 PLXNB2 PRDX4 PURA PURB RPL10A RPL12 RPS28 RRBP1 SHMT2 SOD2 STMN1 UQCRB VCP
Column: jm2c00671_si_002.xlsx-Table_S3-Gene_name
Caption: jm2c00671_si_002.xlsx

Genes (360): ABCE1 ABCF2 ACOT9 ACSL1 ACSL4 ACTN4 ADAM10 ADAR AHCY AIP AKR7A2 ALCAM ANPEP ANXA1 ANXA2 ANXA5 AP1B1 APEH APEX1 APOOL ARHGAP9 ARL8A ARL8B ATG7 ATIC ATP1B3 ATP6AP2 ATP6V1A ATP6V1H AZU1 B2M BID BSG BUB3 BZW1 CACYBP CARS1 CASP1 CASP4 CAT CBX3 CCAR2 CD44 CEP170 CFD CHI3L1 CKB CLEC11A CLIC1 CLINT1 CMPK2 CNN2 CNPY3 COASY CORO1A CORO1C CPM CPT1A CRABP1 CREG1 CRTAP CS CSTB CTNND1 CTSB CTSD CTSG CTSL CTSS CYBA CYBB DARS1 DDX18 DDX39B DDX3X DDX41 DDX5 DEF6 DIAPH1 DNAJA1 DNAJA2 DNAJB1 DNAJC9 DTX3L DYNC1LI1 EEF2 EFHD2 EHD1 EHD4 EIF2AK2 EIF3E EIF4A1 EIF4B ELAVL1 ELF1 EMILIN2 ENO1 ERAP1 ERP29 ERP44 ESYT1 EVL FASN FCGRT FDFT1 FERMT3 FKBP4 FKBP5 FLNB FMNL1 FSCN1 FTH1 FTL G6PD GBP1 GDI2 GGA2 GLIPR2 GLO1 GM2A GMFG GMPS GRK2 H3C15 H4C1 HAT1 HCK HDAC1 HK1 HK2 HLA-B HLA-C HMGA1 HMGB2 HMGB3 HMGCS1 HMOX1 HNRNPA2B1 HNRNPD HNRNPF HNRNPH3 HNRNPUL1 HSP90AA1 HSP90B1 HSPA5 HSPB1 HUWE1 HYOU1 ICAM1 IFI16 IFI35 IFIH1 IFIT1 IFIT3 IL1B IL4I1 IMPDH1 IRF2BP2 IRF8 ISG15 ITGA5 ITGB2 JPT1 KDM1A KIFC1 KPNB1 KYNU LACTB LAP3 LGALS3 LGALS9 LMNA LMNB1 LRRFIP1 LSM2 LUC7L2 LYN MARCKS MCM2 MDH2 ME1 MMP14 MMP9 MSH2 MSN MTA2 MTDH MTHFD1 MTHFD2 MVP MX1 MX2 NAMPT NAPA NAPRT NARS1 NASP NCAM1 NCBP1 NCF2 NDUFS8 NFKB1 NFKB2 NIBAN2 NLN NME2 NMI NOP56 NRP1 NSRP1 NT5DC1 NUCB1 NUCKS1 NUCLEOLIN NUDC NUP210 NUSAP1 OAS1 OAS2 OAS3 OASL OGFRL1 OLA1 PA2G4 PABPC4 PARK7 PARP1 PARP10 PARP14 PARP9 PCM1 PCNA PCNP PDCD4 PDCD6IP PDIA4 PDXK PEBP1 PGM2 PIK3AP1 PLCG2 PLD4 PLEC PLEK PML PNPT1 POLD3 PPA1 PPIF PPIH PPP6R1 PPT1 PRDX1 PRDX2 PRKAR1A PRKCD PRMT1 PRPF19 PRTN3 PSME3 PYGL RAB5A RAB8B RAD23B RBBP5 RBBP7 RCN1 RDH11 REL RHOG RIGI RNASEH2A RNASET2 RNF213 RNH1 RNPEP RPA1 RPL18 RPL27 RPL35 RPS27 RRM1 RRP12 RTCB RUNX3 S100A9 SAMSN1 SATB1 SDCBP SEC61B SGTB SHMT2 SLC16A3 SLC25A10 SMARCA5 SMC1A SMC3 SMC4 SMS SNRNP70 SNX3 SOD2 SPATS2L SPR SPTBN1 SQOR SQSTM1 SRC SRGN SRSF9 SSB STAT1 STAT2 STIP1 STK10 STK4 STXBP2 SUPT16H SYK TALDO1 TAP1 TAP2 TAPBP TBC1D5 TCEA1 TDRD7 THEMIS2 TM9SF4 TMED9 TNFAIP2 TNFAIP8 TNIP1 TOP2A TPM4 TPR TPT1 TRIM25 TRIM28 TRIP12 TXN TXNRD1 TYMP UBA1 UBE2L6 UBE2M UBTF UNC93B1 UPF1 VASP VAV1 VIM VPS35 WARS1 WTAP XAB2 XRCC6 YWHAE YWHAG YWHAZ ZC3HAV1
Column: jm2c00671_si_002.xlsx-Table_S5-Gene_names
Caption: jm2c00671_si_002.xlsx

Paper: PMC9511480
